Paper: PMC6872807
Gene lists read by software from the paper's tables and supplementary files (Rummagene). Names were converted to human gene symbols, whatever the organism studied; row order is not kept.

Column: 41467_2019_13345_MOESM6_ESM.xlsx-Spike_in_results-Unnamed_6
Caption: individual variation. Most spike-in variants were ranked higher than or equal to both CADD (204**3**)  Supplementary Data 3
Genes (312): GATA6, KIAA0753, MYH7, PTEN, SFRP4, LMNA, C2CD3, PAX9, MIP, GCK, INPP5E, CRYAA, ANKLE2, WNT2B, DYNC2H1, TSC2, CDK20, IGHMBP2, APC, TMPRSS6, COL2A1, ALOX12B, KLF6, PIK3CA, HIVEP1, LCA5, BRCA1, IARS2, TNNI3, ASXL1, FANCA, ABHD12, ABL1, AHI1, RAF1, FGFR2, CERKL, CEBPA, TSC1, COL4A5, ANKRD11, CASP10, GJA3, NPHS2, FREM2, ACTN2, TBX5, ETV6, ESR1, PDE6B, GATA4, GPD2, ARID1B, TMEM237, HDAC8, BRIP1, PARD3, ATL1, CRYBB3, MPL, PLN, ABCC8, FGFR1, NHS, COL1A1, COL6A1, VHL, TRIM32, MIPEP, ATRX, EGFR, C19orf12, CHAT, CYP2U1, KIT, BBS10, MC4R, MYO5A, TPM1, GDAP1, PURA, MPP4, FKRP, TP53, USH2A, PALB2, VPS13B, ATP2B3, MTOR, AGXT, KCNJ2, CPLANE1, KCNQ1, OTUD6B, PPOX, MYL3, IMPG2, INSL3, CHD7, TMEM67, CBL, GJB2, HCFC1, PLOD1, ERBB2, BPTF, VWF, RS1, AVPR2, WDR45, CUL4B, COL7A1, PKD1, PNPO, UGT1A1, RUBCN, PTPRQ, ABCC6, BBS4, OFD1, HERC2, KPNA7, AKT2, SCN1B, MUTYH, MAPK8IP1, COL4A1, GUCY2C, SMCHD1, PAX6, ADSL, MITF, CAMK2B, SCO2, B9D1, DHCR7, IDH2, RHO, SDHC, RP2, SPAST, AQP2, ATP1A3, NAGLU, RBM20, COL1A2, PRMT7, FRRS1L, TSEN54, PTPN11, SMAD4, BARD1, TCF4, IDH1, FARSB, FLG, FBN1, TGFB1, SOS1, YAP1, GRIN1, GJA1, KCNQ2, DSP, G6PC1, MFN2, PKHD1, HNF4A, CC2D2A, GJA8, SF3B1, COL6A2, BBS1, NF1, FGFR3, DDHD2, KCNJ11, EHMT1, OTX2, CLDN14, ABCB11, DCX, NPC1, NOTCH1, PANK2, EYS, CAMK2A, JAK2, CEP290, DNMT3A, NKX2-5, RRAS2, COL3A1, DMD, NRXN3, SLC16A2, SMARCAL1, FLNA, PRR12, DYRK1A, TTN, DNAH7, FLT3, COL6A3, NRAS, PSEN1, TRPV4, KRAS, ABCA4, LDB3, GUCY2D, RBP4, DHX30, MED12, TNNI2, TNNT2, CYP24A1, CRYGD, RPE65, POLK, MKS1, SUFU, IQSEC2, IRS1, DDR2, FSHR, RP1, GPR68, MAP2K1, DARS2, B9D2, PDGFRA, XIAP, EBF3, RPGR, WDR62, CAV3, FMR1, KDM5C, DNM2, HNF1B, MSR1, TYR, BRCA2, GATA2, GNB1, SLC2A1, GNB5, TMEM216, GNRHR, IQCB1, INSR, MET, UBQLN2, BRAF, SLC2A2, ACVRL1, CACNA1A, MYBPC3, WFS1, SCN1A, CDKL5, GUCA1A, ADNP, SMO, IRF1, SETD1A, RYR1, GATA3, SDHB, HRAS, UBE3A, GSPT2, DYNC1H1, OPCML, SCN4A, BBS12, BAG3, ALDH7A1, AR, CNGA3, STXBP1, CD55, IFT172, OTOF, MXI1, HBB, ZEB1, TCTN1, CRYGA, PMPCA, GNAS, ALK, TBC1D24, F12, NR2E3, GCNT2, SCN5A, SBDS, DRAM2, RET, RPS6KA3, TCTN2, NEUROD1, CRYBB2, MECP2, DES, CSTB, PKD2, MSH6, PROM1, RPL5

Column: 41467_2019_13345_MOESM14_ESM.csv--genename
Caption: minor allele frequencies greater than 0.01 in any of the aforementioned cohorts (Supplementary Data **11**)  Supplementary Data 11
Genes (524): NAGLU, ABCC6, PMPCA, ALOX12B, OTOF, SLC3A1, DNAAF3, BARD1, CLCN1, MXI1, BRAF, FANCA, HIVEP1, MIPEP, COL3A1, CACNA1A, AQP2, CAV3, GLMN, EIF2B2, RPGR, KRT14, CLN3, CD55, DPT, BEST1, CRYGA, TMEM237, TGFB1, NKX2-5, TPM1, PALB2, SCN3B, DNAAF19, PANK2, ACVR1, BMPR1B, IHH, CDKL5, NAXE, FARSB, SMAD4, PAX4, RYR1, NRAS, ANKLE2, TYR, SCN1A, CACNA1F, CNGA3, DDR2, IGHMBP2, SPINK1, GCDH, PTPRQ, ACAN, PPOX, PROM1, KCNJ10, MMAB, PDGFRA, ABCC8, EDA, TNNI2, XIAP, DNM2, HERC2, RUBCN, KLF6, ERBB2, GNRHR, USH2A, KIT, EHMT1, DNAH5, PRCD, HBB, USP19, ALDH7A1, FLG, AGTR1, LHCGR, COL4A5, NIPAL4, FGFR2, RBP4, CYP2U1, IMPG2, ZMYND10, IRS1, RS1, FGFR1, KCNQ2, SCN2A, SCN9A, FAH, MYO5A, NRXN3, SRGAP1, PAH, NPHS2, DNAH8, PITPNM3, SCO2, IQCB1, GUCY2C, ELN, RDH5, BRIP1, JAGN1, GATA1, CAMK2B, DHCR7, TBX5, GATA2, INSR, MUTYH, KRAS, NEUROD1, CSTB, ERF, UROC1, CHD7, OPN1MW, LCA5, RPS19, CUL4B, CBS, NOTCH1, BBS1, NPC1, ZAP70, COL4A1, OPN1LW, COL1A1, MC4R, IDH2, CC2D2A, CRB1, DSPP, MET, HDAC8, MECP2, IARS2, FZD4, OGG1, BRCA2, GPR68, GUCA1A, SMARCAL1, UBIAD1, RAD54L, KRT1, PNKD, OTUD6B, RP2, GCK, CDK4, G6PC1, ATRX, NOTCH3, CRYGC, RAF1, MKS1, TSC1, GSS, AGT, KRT12, ZEB1, MERTK, MYC, NDUFS2, GJB2, KRT17, UBE3A, TP53, FSHR, MYL3, DNAI1, F13B, EXT1, SLC7A9, BCL11B, MSR1, RB1, KCNQ1, PRKCB, MYOT, EGFR, ODAD1, PMVK, COL2A1, MDH2, ASAH1, SPATA16, GDAP1, CYP24A1, WDR62, STXBP1, CRYGD, RSPH1, MFN2, PCARE, KIAA0753, CHM, MYBPC3, SLC26A4, GJA1, ARHGAP26, TCF4, SUFU, COCH, PKD2, FLT3, TSEN54, FBN1, HSF4, CDK20, CEBPA, FGFR3, CCDC40, REN, IDH1, OTX2, RP1, ABCB11, ODAD2, MPL, ASXL1, DYNC1H1, DES, HNF1B, EBF3, RHO, CNGA1, SCN4A, CEP290, SEMA3D, COL6A1, PTEN, PCCB, CERKL, CHEK2, ABL1, PLA2G6, ALPL, GRIN1, MIP, TSC2, WDR45, FXYD2, BBS10, DNAAF4, AVP, MTTP, FOXE3, PLOD1, DYRK1A, ABCA4, ABCB4, WFS1, MYH7, SPTB, EYS, F12, GJB6, BAX, SHH, FOXF1, C12orf57, ATL1, MAP2K1, FREM2, TMEM127, VPS13B, TBC1D24, PARD3, POLK, DICER1, CASP10, SETD1A, SCN8A, OFD1, PTH, ACE, IQSEC2, GCNT2, INPP5E, TCTN2, DNAAF5, COL6A3, PRPH2, KPNA7, VWF, TMEM67, HNF4A, DDHD2, CRYAA, PKHD1, PCCA, SETBP1, MMUT, HESX1, ESR1, GJA8, TMEM216, SPAST, PRMT7, PRLR, RDH12, CRYGS, MMAA, SCN1B, TGM6, GDF1, EDAR, AHI1, ADSL, HRAS, CDC73, PLN, ATP5F1D, TFRC, PAX8, GPD2, SBDS, MAP2K2, ABHD12, COL7A1, SLC2A2, PET100, CNGB1, IRF1, TBX19, SLC26A1, DRAM2, KRIT1, GATA3, PRR12, ATP2B3, ETV6, CAMK2A, SLC39A14, NR3C2, DNAH7, CYP11B1, RPS24, CLRN1, PLP1, MYOC, DNAI2, KDM5C, PTPN11, KCNJ2, NR2E3, SFRP4, CHAT, ADNP, COL1A2, DNAH11, TRPV4, MINPP1, GLA, MSH6, TTN, MAPT, GNB5, CCDC39, CCM2, PAX9, ZFPM2, IFT172, GATA4, BICD2, MPP4, DNAAF1, JAK2, OPCML, ATP1A3, BMS1, DCX, PDE6C, UGT1A1, ARID1B, CRYBB2, BPTF, SCN5A, APC, NHS, TNNT2, IFT140, B9D1, WNT2B, IL7R, PRF1, NF1, MAPK8IP1, OPLAH, LDB3, FOXI1, PFKM, NOG, PDE6B, DARS2, SMCHD1, FKRP, L2HGDH, CACNA1H, TPO, GJA3, TRIM32, GATA6, PDE6A, UMPS, SCAPER, PIK3CA, VHL, UBQLN2, GRN, ACTN2, IDUA, OAT, ROR2, SLC16A2, FMO3, DNAAF2, HNRNPU, RLBP1, SMO, BAG3, TNNI3, HOXD13, CBL, AGXT, MED12, AMT, LEMD3, SDHC, CSF3R, PNPO, KCNJ11, GUCY2D, ACVRL1, AVPR2, FLNA, COL6A2, CPT2, KRT3, CRYBB3, RBM20, SPTA1, NF2, RGS9, DHX30, RPL5, SNRNP200, CLMP, AASS, GNAQ, RET, PURA, YAP1, FRRS1L, FH, SLC2A1, DYNC2H1, SDHD, INSL3, RRAS2, TCTN1, ACTG2, TULP1, AKT2, FGA, RSPH9, DSP, LMNA, FMR1, TMPRSS6, GLDC, MITF, CRX, C19orf12, AGA, SF3B1, CCNO, KRT10, RPE65, RSPH4A, HCFC1, ALK, CLDN14, RPS6KA3, CFAP298, BBS12, KRT9, C2CD3, GDF5, PSEN1, PAX6, ALDOB, GSPT2, SOS1, AR, CPLANE1, GNB1, TINF2, DMD, ADD3, ANKRD11, PITX2, GNAS, NBN, PKD1, SIX3, BBS4, SDHB, BRCA1, B9D2, RYR2, TERT, DNMT3A, F13A1, MTOR
